Gene lists read by software from the paper's tables and supplementary files (Rummagene). Names were converted to human gene symbols, whatever the organism studied; row order is not kept.

Genes (513): A2M ABCA1 ABCA6 ABCB6 ABCC2 ABCC3 ABCC4 ABCC5 ACSL5 ACTA2 ADAM10 ADGRG1 ADGRL4 ADH1A AEN AFP AGR3 AKR1B1 AKR1B10 AKR1C2 AKR1C3 ALB ALDH3A2 ALDOC ALPP AMDHD2 AMER1 AMIGO2 AMY2B ANLN ANO10 ANXA8 AP1M2 APBB2 APOA1 APOC1 APOE APP AR ARG1 ARHGAP8 ARID4B ARPC3 ARRDC4 ARSL ASB3 ASGR1 ASS1 ATAD2 ATP1A2 ATP1B1 ATP2C1 ATP6V0E1 ATP6V1B2 ATP6V1D AURKB B3GNT2 BAAT BACE2 BAG3 BBOX1 BBS10 BCL2 BCL2L11 BDNF BIRC3 BMF BTG2 C1R C1S C2CD5 C3 C5 CA2 CARMIL1 CASP1 CAST CAV1 CBLB CBR3 CCL14 CCL15 CCN2 CCNA2 CCNE2 CCT5 CD55 CDA CDC6 CDH1 CDH2 CDH3 CDK7 CEBPA CEBPB CES1 CFAP221 CFH CHERP CHMP4A CIDEC CLDN2 CLSTN1 CLTB CLU COIL COL12A1 COL16A1 COL3A1 COL4A1 COL4A2 COL5A1 COQ8A CPS1 CREBBP CRELD2 CSNK1A1 CTSS CTTNBP2 CXCL1 CXCL5 CXCL8 CXCR4 CYP19A1 CYP26B1 CYP2C8 CYP3A4 CYP3A5 CYP4A11 CYP4A22 CYP4F2 DAAM1 DBNDD2 DCN DDB2 DDC DDIT3 DDX3Y DDX60 DEPDC1 DEPDC1B DFFB DIPK1A DMTN DNAJB9 DNAJC15 DNTTIP2 DPYS DTL E2F7 EDN1 EIF1AY EIF4G1 ELF3 EMP1 EMX2 ENO2 EPHB2 EPHX1 EPHX2 EPSTI1 EREG ESRP1 ETFB EXO1 F2 F3 F5 FABP1 FABP4 FAH FASN FERMT2 FEZ2 FGF2 FGF7 FGG FHL2 FIBIN FKBP5 FLNA FLRT2 FMO1 FMO3 FMO5 FN1 FNDC4 GABARAPL1 GABBR1 GAGE1 GAGE12F GAGE12J GAGE2A GAGE2D GAGE4 GAPDH GARRE1 GAS2 GDA GDF15 GDNF GFOD1 GGCX GGH GGT1 GGT5 GHR GJA1 GJB2 GLUL GNPDA1 GPX1 GPX2 GRB14 GREB1 GRIN2B GSTA2 GSTA5 GSTM3 GSTP1 GTF2H2C GUCY1A1 GUCY1B1 H2AC11 H2AZ2 H3C10 HAVCR1 HDAC2 HDGFL3 HERC6 HGF HIF1A HK1 HLA-C HLA-DRA HLA-DRB4 HMGA2 HMGCS2 HMMR HNF4A HOXA10 HOXA5 HOXA9 HOXD10 HOXD4 HOXD8 HP HPN HPR HS6ST2 HSPA2 ID1 IER3 IFI27 IFI44L IFIT1 IFITM1 IGF1 IGFBP1 IGFBP3 IGFBP4 IGFBP7 IL23A INPP4B IRF1 ISG20 ITGA1 KCNK1 KCNQ3 KDM3A KDM5A KDM5D KIAA0753 KIF20A KLF5 KRT17 KRT4 KRT6A KRT7 KRT81 KYAT3 L1CAM LAMA2 LAMA3 LAMB3 LAMC2 LAPTM5 LCP1 LDHA LEAP2 LGMN LMNB1 LOXL1 LPAR2 LRRC41 LUM MAFF MAGEA6 MAL2 MALT1 MAOA MAOB MAP1LC3A MAP7 MAPK13 MAPT MAT2A MBD4 MBL2 MDM2 ME1 MEFV MELK MFAP5 MITF MLLT11 MMP3 MOK MRE11 MRPL36 MRPS6 MT1E MT1F MT1M MTHFD2 MUC1 MYO10 NAMPT NAT2 NCEH1 NCK2 NEFL NFKBIZ NGRN NISCH NOS1 NPC1 NPDC1 NQO1 NR1H3 NR1I2 NR2F1 NR2F2 NSA2 OIP5 ONECUT1 ORM2 OSGIN1 P4HTM PAFAH1B3 PAH PALMD PAX8 PBK PCNA PDCD6IP PEG10 PFKP PIK3R1 PIK3R3 PITPNA PKIB PLAU PLEKHA7 PLGLB2 PLIN2 PLOD3 PLS1 PLSCR1 PLXDC2 PPM1B PPP1CB PPP1R15A PPP2R5A PRAF2 PRKAB2 PRKG1 PROC PROCR PROS1 PRSS23 PRSS8 PSMA7 PTPN12 PTPN6 PUS7 RAB31 RAC2 RARA REL RNASE4 RPAP3 RPL22 RPL39L RPS20 RPS4Y1 RPS7 RRM2 RUMY1 S100A9 SAA1 SCARA3 SCARB1 SCOC SCRN1 SCYL3 SDC1 SEMA4B SEMA5A SERPINA1 SERPINA3 SERPINE1 SERPINE2 SESN1 SHC1 SKA1 SLC11A2 SLC1A3 SLC27A3 SLC2A2 SLC35A5 SLC35F2 SLC39A10 SLC39A4 SLC3A2 SLC6A8 SLC75A1 SLC7A5 SLCO1B1 SLCO2B1 SLFN12 SMARCA5 SMNDC1 SNAI2 SNAP25 SNCA SNRPG SOCS3 SOD2 SOD3 SOX2 SOX4 SP110 SPAG4 SPANXA1 SPANXB1 SPC25 SPP1 SPTLC2 SRGN SRPX ST6GALNAC2 STXBP2 SYNE2 SYTL2 TARBP1 TFAP2A THRB TIGAR TIMP1 TK1 TLCD3A TM4SF1 TMED7 TMEM14B TMEM185A TMEM97 TNFAIP2 TNFSF12 TNFSF13 TOMM34 TOPORS TPM1 TRAM1 TRIM13 TRIM2 TRPC6 TSC22D3 TSKU TTR TUBB2A TUBB3 TUBB6 TXNDC9 TXNRD1 TYMS UBE2Q2 UEVLD UGT1A8 UGT1A9 UGT2A3 UGT2B15 USP9Y VAPB VAT1 VAV3 VEGFA VIM VPS72 VTN WARS1 WASF3 WNT7B XBP1 XRCC5 YWHAB ZMYM2 ZNF165 ZNF274 ZNF367 ZNF555 ZNF586 ZWINT
Column: 204_2018_2256_MOESM1_ESM.xlsx-Table_S2B_RPTEC_HepaRG-Unnamed_1
Caption: Supplementary material 1 (XLSX 2835 KB)

Genes (179): AARS1 ABCB1 ABCC2 ABCC3 ABCC4 ABCC5 ACTA2 AHR AKR1B10 AKR1C2 AKR1C3 ANLN APBB2 APOE ARHGEF2 ARID5B ASNS ATF3 ATF4 ATF5 ATF6 AURKB BAX BCL2 BDNF BID BTG2 CA9 CARS1 CASP1 CASP10 CASP4 CAST CAV1 CAVIN2 CCL2 CCNG1 CDKN1A CEBPB CES1 CIAO2A CLIC4 CLTC COASY COL4A1 CRYZ CTSD CTTN CX3CL1 CXCL5 DAAM1 DCN DDC DDIT3 DHRS7 DIPK1A DLGAP5 DUSP1 DUSP22 EIF1 EIF2S2 EIF4EBP1 EPHX1 ERO1A ETF1 ETS1 F3 FCER1G FIBIN GABARAPL1 GADD45A GCLC GCLM GCNT3 GDF15 GDI2 GOT1 GPX4 GRB10 GSR GSTM1 GSTM2 GSTM3 H1-2 H2AZ1 HAPSTR1 HERPUD1 HMOX1 HSPA1B HSPA5 HSPA8 HTRA1 IER2 IER3 IFI44 IFIT3 IGF1 IGF2R IGFBP3 IL1R1 IL23A INPP4B INSIG1 ITGB5 KDELR2 KEAP1 LCN2 MAFF MAFG MCL1 MDM2 ME1 MRPL14 MSH2 MT2A MTHFD2 MYCBP2 NCAPD2 NDRG1 NFKB1 NME2 NOSIP NQO1 ORMDL3 OSGIN1 PCNA PLAGL1 POP5 PPP1R15A PPP2R5A PRC1 PRDX1 PRKCD PSAT1 PSEN1 PTPN12 RAN RNF121 RPL13A RPS27L RPS6 SCARA3 SERPINE1 SESN2 SFN SLC1A4 SLC39A10 SLC3A2 SLC7A11 SLC7A5 SNAI2 SNX13 SOD1 SOD2 SPEN SQOR SQSTM1 SRP9 SRSF1 SRXN1 STEAP1 TALDO1 TAP1 TBC1D9B TBPL1 TIGAR TNFAIP2 TNFRSF10B TPX2 TRIB3 TSC22D3 TXNDC5 TXNRD1 UBE2V2 UGT1A6 UGT2B7 UQCRQ WARS1 WNT5A
Column: 204_2018_2256_MOESM1_ESM.xlsx-TABLE_S3_pathways-Gene
Caption: Supplementary material 1 (XLSX 2835 KB)

Genes (1501): A2M AARS1 AASDHPPT AATF ABCA1 ABCA6 ABCB1 ABCC2 ABCC3 ABCC4 ABCC5 ABCF1 ABCF3 ABHD6 ACAA1 ACADL ACADM ACADVL ACAT1 ACAT2 ACOX1 ACSL1 ACSL5 ACTA2 ACTG2 ACTL6A ACTN1 ADAM8 ADGRG3 ADH1A ADH1B ADH5 ADI1 ADM AEN AFP AGL AGR3 AHCY AHR AHRR AHSA1 AHSP AIFM1 AKAP8 AKR1B1 AKR1B10 AKR1C2 AKR1C3 AKT1 ALAS1 ALB ALDH2 ALDH9A1 ALDOA AMDHD2 AMER1 AMHR2 AMIGO2 AMY1A AMY2B ANKRD36B ANLN ANO10 ANP32E ANXA2 ANXA5 ANXA7 ANXA8 AP1M2 AP2M1 AP3M1 APBB2 APEX1 APOA1 APOC1 APOE APOL3 APP APPBP2 AQP9 AREG ARF4 ARG1 ARHGAP15 ARHGAP8 ARHGEF12 ARHGEF2 ARHGEF9 ARID4B ARID5B ARIH1 ARIH2 ARL1 ARNT ARPC3 ARPP19 ARRDC4 ARSG ARSL ASAH1 ASCC3 ASF1A ASF1B ASGR1 ASNS ASPN ASS1 ATAD2 ATF3 ATF4 ATF5 ATF6 ATF6B ATG3 ATG4C ATIC ATM ATMIN ATP11B ATP11C ATP1A1 ATP1B1 ATP2C1 ATP5F1B ATP5F1C ATP5MK ATP6AP1 ATP6V0B ATP6V0E1 ATP6V1B2 ATP6V1D ATP6V1F ATRAID AURKA AURKB AXL B2M B3GALT6 BAAT BACE2 BAG3 BAMBI BANF1 BAX BBC3 BBOX1 BCAS2 BCL2 BCL2L1 BCL2L11 BCL2L13 BCL7B BDNF BEX3 BID BIRC2 BIRC3 BLNK BLOC1S2 BLVRA BMF BPHL BRD2 BRMS1L BRPF3 BTG2 BTG3 BTN3A2 BTN3A3 BZW1 C1D C1QBP C1R C1S C2CD5 C3 C5 C6orf62 CA9 CALCOCO1 CALR CALU CANX CARMIL1 CARS1 CASP1 CASP10 CASP2 CASP3 CASP4 CASP8 CAST CAT CAV1 CAV2 CAVIN2 CBLB CBR1 CBX4 CCDC85B CCDC86 CCDC92 CCL15 CCL2 CCL20 CCN2 CCNA2 CCNB1 CCNB2 CCNE2 CCNF CCNG1 CCNH CCT5 CCT6A CCT7 CD320 CD44 CD55 CD58 CDA CDC16 CDC20 CDC25B CDC26 CDC42 CDC45 CDC6 CDCA3 CDCA5 CDH1 CDH2 CDH3 CDK1 CDK2 CDK4 CDK5 CDK5R1 CDK6 CDK7 CDKN1A CDKN3 CDT1 CEBPA CEBPB CEBPD CEMIP2 CENPF CENPH CENPK CENPU CENPW CEP55 CEP57 CES1 CFAP221 CFH CFLAR CGN CHAC2 CHEK1 CHERP CHIC2 CHKA CHMP4A CHST11 CIAO2A CIAO3 CIDEC CITED2 CKS1B CKS2 CLDN2 CLEC4A CLIC4 CLK1 CLSTN1 CLTB CLTC CMPK2 CMSS1 CNDP2 CNKSR3 CNN3 CNOT4 CNPY3 COA6 COASY COIL COL12A1 COL16A1 COL1A1 COL3A1 COL4A1 COL4A2 COL5A1 COL6A3 COMT COPS5 COQ5 COX6B1 COX8A COXFA4 COXFA4L3 CPOX CPS1 CPSF4 CREG1 CRELD2 CREM CRIM1 CRK CRKL CRTAM CRTAP CRY1 CRYAB CRYZ CSNK2A2 CSRNP1 CTNNAL1 CTNNB1 CTNND1 CTPS1 CTSD CTSL CTSS CTTN CTTNBP2 CX3CL1 CXCL1 CXCL2 CXCL5 CXCL8 CYCS CYP19A1 CYP1B1 CYP26B1 CYP2C8 CYP2C9 CYP2D6 CYP2E1 CYP39A1 CYP3A4 CYP3A5 CYP3A7-CYP3A51P CYP4A11 CYP4A22 CYP4F2 CYP51A1 CYP7A1 DAAM1 DAD1 DAG1 DAXX DBF4 DBNDD2 DCN DCTD DCTN6 DDC DDIT3 DDR1 DDX60 DECR1 DEPDC1 DEPDC1B DERA DHDDS DHFR DHRS7 DHX15 DIPK1A DLAT DLGAP5 DMTN DNA2 DNAJB14 DNAJB4 DNAJB6 DNAJB9 DNTTIP2 DPM2 DPY30 DPYS DRAP1 DSP DTL DUSP1 DUSP11 DUSP14 DUSP22 DUSP3 DUSP4 DYNLL1 DYNLT3 DYRK3 E2F7 E2F8 EBNA1BP2 EBP ECD ECH1 ECI1 ECSCR EDEM1 EDN1 EEF1B2 EEF1G EEF2 EEF2K EFCAB14 EGF EGFR EGR1 EIF1 EIF1AX EIF2B1 EIF2S1 EIF2S2 EIF3A EIF3E EIF3K EIF4B EIF4EBP1 EIF4G1 ELAVL1 ELOC ELOVL3 ELP1 EMP1 EMX2 ENO2 ENOPH1 EP300 EPHB2 EPHX1 EPHX2 EPS15 EPS8L3 ERBB2 ERBB3 EREG ERO1A ERO1B ESRP1 ETF1 ETFA ETFB ETS1 EVI2B EVL EXO1 EXOSC4 EXOSC8 EXT1 EZH2 F2 F3 F5 FABP1 FABP4 FAIM FAM174A FANCI FAS FASN FBXL12 FBXO21 FCER1G FCMR FDFT1 FERMT2 FEZ2 FGB FGF2 FGF7 FGFR2 FGG FHL2 FIBIN FIRRM FKBP14 FKBP1A FKBP4 FKBP5 FLNA FLRT3 FMO1 FMO3 FMO5 FN1 FOS FOSB FOSL1 FOXA1 FOXJ3 FOXO3 FPGS FPGT FRS2 FSAF1 FSTL1 FZD1 FZD10 G0S2 G3BP1 G3BP2 G6PC1 G6PD GAA GABARAPL1 GABBR1 GABPB1 GADD45A GADD45B GAGE1 GAGE12F GAGE2A GAGE2D GAGE4 GALE GAPDH GARRE1 GAS2 GATA6 GCLC GCLM GCNT3 GDA GDF15 GDF7 GDI2 GEMIN5 GEN1 GET1 GFOD1 GGCX GGH GGT1 GHR GIMAP8 GINS3 GJA1 GJB1 GJB2 GLDC GLRX GLUL GMNN GMPR2 GNAI1 GNAI2 GNAI3 GNAS GNB1 GNB5 GNPDA1 GNS GOT1 GPC1 GPHRA GPHRB GPI GPR87 GPX1 GPX4 GRB10 GREB1 GRN GSDMB GSK3B GSR GSTA2 GSTA5 GSTM1 GSTM2 GSTM3 GSTZ1 GTF2E2 GTF2H2C GTPBP8 GUCY1A1 GUCY1B1 GUSB H1-0 H1-2 H1-4 H2AC11 H2AC19 H2AC6 H2AC8 H2AX H2AZ1 H2BC12 H2BC15 H2BC3 H2BC5 H3C10 H3C2 H3C4 HACD3 HADHA HAPSTR1 HAT1 HAUS1 HAVCR1 HCLS1 HDAC2 HDAC6 HDGFL3 HEATR1 HELLS HERC5 HERC6 HERPUD1 HEXA HEXB HIF1A HK1 HLA-A HLA-B HLA-C HLA-E HMGA2 HMGCR HMGCS2 HMMR HMOX1 HNF4A HOMER2 HOXA10 HOXA5 HOXD10 HOXD4 HOXD8 HP HPN HPR HPRT1 HS2ST1 HS6ST2 HSD17B11 HSD17B8 HSD3B1 HSF1 HSP90AA1 HSP90AB1 HSP90B1 HSPA13 HSPA1A HSPA1B HSPA2 HSPA4 HSPA5 HSPA6 HSPA8 HSPB1 HSPD1 HSPE1 HSPG2 HTATSF1 HTRA1 HYOU1 IARS2 ID1 ID2 IDE IDH3A IDI1 IER2 IER3 IFI27 IFI30 IFI44 IFI44L IFI6 IFIT1 IFIT2 IFIT3 IFITM1 IFITM2 IFITM3 IFNAR1 IFNGR1 IFRD1 IFRD2 IGF1 IGF2BP2 IGF2R IGFBP3 IGFBP7 IKBIP IKBKG IL13 IL18R1 IL1R1 IL20 IL23A IL36G IL4 ILF2 ILK INHBE INPP4B INSIG1 IQGAP1 IRAK2 IRF1 IRS1 ISG20 ITFG1 ITGA1 ITGB5 ITPKC ITPR1 ITPR2 JMJD6 JUNB KAT2B KAT6A KAT6B KCNJ8 KCNK1 KCNQ3 KCTD5 KCTD9 KDELR2 KDM3A KDM5D KEAP1 KHDC4 KIF11 KIF13A KIF14 KIF18A KIF20A KIF23 KIF2C KIF5C KIFBP KLF5 KLF6 KLHDC2 KLHL21 KLHL24 KLRK1 KNSTRN KRT15 KRT18 KRT19 KRT4 KRT6A KRT7 KRT81 KTN1 L1CAM LAGE3 LAMA2 LAMA3 LAMC2 LAMP1 LAMP3 LAP3 LAPTM5 LAT LCN2 LCP1 LDHA LDLR LEAP2 LGMN LIPA LMNA LMNB1 LPAR2 LPIN3 LRP10 LRRC41 LRRFIP2 LSM1 LSM2 LSM5 LSM6 LSS LTF LUM LY96 LYAR MAD2L1 MAFF MAFG MAGEA6 MAGI1 MAL2 MALT1 MAN2B1 MANF MAOA MAOB MAP1LC3A MAP2 MAP2K4 MAP4K4 MAP7 MAPK12 MAPK13 MAPK9 MAPKAPK3 MAPT MARCKS MAST2 MAT2A MBD4 MBL2 MBNL1 MBNL2 MBTPS1 MCL1 MCM10 MCM3 MCM4 MCM6 MCM7 MCUR1 MDH1 MDH2 MDM2 ME1 MED21 MEFV MET METRN MEX3B MFAP5 MIF MITF MKI67 MLLT11 MMADHC MMP1 MMP3 MND1 MOB1A MOK MORF4L1 MORF4L2 MPC2 MPDZ MPZL1 MRE11 MRPL12 MRPL14 MRPL15 MRPL3 MRPL36 MRPL58 MRPS16 MRPS17 MRPS6 MSH2 MSH6 MSI2 MSMO1 MT-ND6 MT1E MT1G MT1M MT1X MT2A MTF1 MTF2 MTFR1 MTHFD1 MTHFD2 MTNR1A MUC1 MVP MX1 MXRA5 MYBL1 MYBL2 MYC MYCBP2 MYL4 MYL9 MYLK NAA20 NAIP NAMPT NAT1 NAT2 NCAPD2 NCAPG NCAPH NCEH1 NCF2 NCK1 NDRG1 NDUFA1 NDUFA13 NDUFB3 NDUFV3 NEK2 NENF NET1 NFATC3 NFE2L2 NFIL3 NFKB1 NFKB2 NFKBIB NFKBIZ NGRN NIT1 NLRC5 NME1 NME2 NMT1 NNMT NNT NOC3L NOL11 NOLC1 NOP56 NOP58 NOSIP NPC1 NPDC1 NPEPL1 NQO1 NR1D1 NR1H2 NR1H3 NR1H4 NR1I2 NR1I3 NR2F2 NR3C1 NR4A2 NR5A1 NRCAM NRP1 NSA2 NT5E NUCB2 NUDT21 NUP133 NUP50 NUP85 NUS1 NUSAP1 OAS1 OAZ1 OIP5 ONECUT1 ORM1 ORM2 ORMDL2 ORMDL3 OSGIN1 OST4 OSTC OXCT1 P2RY14 P4HB P4HTM PADI4 PAFAH1B3 PAH PALMD PANK3 PAPSS1 PARK7 PARP1 PARP14 PARP2 PBK PCBD1 PCCB PCDHA9 PCK1 PCM1 PCMT1 PCNA PDHB PDIA5 PDIA6 PDS5A PEBP1 PECAM1 PECR PEG10 PEX3 PFKFB4 PFN1 PGAM1 PGK1 PGM1 PGM3 PGRMC1 PHF5A PHKB PHLDA3 PI4KA PIGF PIGP PIK3C2A PIK3R1 PIN1 PINK1 PITPNA PLAGL1 PLAU PLCB3 PLEKHA7 PLEKHJ1 PLGLB2 PLIN2 PLK1 PLP2 PLS1 PLSCR1 PLSCR3 PLXDC2 PMM2 PNKP POC1B-GALNT4 POLE2 POLE3 POLG2 POLR2H POLR2K POP4 POP5 POR POU5F1 PPA1 PPARA PPARG PPARGC1A PPCS PPIA PPIC PPIL1 PPM1D PPP1CC PPP1R15A PPP2CA PPP2R1A PPP2R5A PRAF2 PRC1 PRDX1 PRDX2 PRDX3 PRELID3B PRKAA1 PRKACA PRKAG1 PRKAR1A PRKCD PRKG1 PRKX PRMT5 PROC PROCR PROS1 PRR15L PRSS23 PRSS8 PSAP PSAT1 PSEN1 PSEN2 PSIP1 PSMA4 PSMA7 PSMB3 PSMB6 PSMB9 PSMC1 PSMC3 PSMC6 PSMD12 PSMD14 PSMD3 PSMD8 PSME1 PSME2 PSMG1 PTEN PTGFR PTGS1 PTK2 PTK2B PTPN12 PTPRK PTX3 PUF60 PVR PYGL RAB11FIP2 RAB1A RAB21 RAB4A RAB6C RABGGTB RAC2 RACGAP1 RAD50 RAD51AP1 RAD54L RAD9A RAE1 RALA RAN RASSF1 RBKS RBM12B RBM34 RBM6 RBX1 REEP5 RELB RFC3 RFC4 RFX5 RGPD1 RGS2 RHEB RHOA RIPK1 RNASE4 RNASEH2A RNF121 RNF167 RNF19B RNH1 RNMT RNPS1 ROCK1 RPA2 RPL11 RPL13A RPL15 RPL17 RPL19 RPL22 RPL24 RPL26 RPL27 RPL28 RPL29 RPL3 RPL32 RPL35 RPL36 RPL36A RPL4 RPL6 RPL7A RPL8 RPL9 RPLP0 RPN1 RPP38 RPP40 RPS13 RPS18 RPS2 RPS20 RPS25 RPS27A RPS27L RPS3 RPS4Y1 RPS5 RPS6 RPS7 RPSA RRAD RRAGA RRM1 RRM2 RRM2B RRP12 RSL24D1 RTN4IP1 RUMY1 RWDD4 RXYLT1 S100A13 S100A2 S100A4 S100A9 SAA1 SACK1D SAMD9L SAT1 SATB1 SCAND1 SCARA3 SCCPDH SCGB1D2 SCGB2A1 SCOC SCP2 SDC1 SDC4 SEC11A SEL1L SELENOS SELENOW SEMA3C SEMA4B SEMA5A SENP6 SEPTIN10 SERPINA1 SERPINE1 SERPINE2 SERTAD1 SESN2 SFN SGCB SGCE SGK1 SGK2 SGO2 SHC1 SHCBP1 SKA1 SKP1 SLC10A1 SLC10A2 SLC11A2 SLC1A4 SLC22A1 SLC22A7 SLC25A13 SLC25A27 SLC25A4 SLC25A5 SLC25A6 SLC27A1 SLC27A2 SLC27A3 SLC2A2 SLC30A1 SLC35A3 SLC35A5 SLC35B1 SLC37A4 SLC39A10 SLC3A2 SLC4A1 SLC75A1 SLC7A11 SLC7A5 SLCO1B1 SLCO2B1 SLK SMAD3 SMAD5 SMAP1 SMARCA4 SMARCD2 SMC1A SMIM15 SMIM19 SMNDC1 SNAI2 SNAP25 SNRPD3 SNRPG SNURF SNX13 SNX7 SOCS2 SOCS3 SOD1 SOD2 SOD3 SOX4 SP110 SPAG4 SPAG5 SPAG7 SPANXA1 SPC25 SPDEF SPEN SPOPL SPP1 SPR SPTLC2 SQOR SQSTM1 SRD5A1 SRGN SRM SRP72 SRP9 SRPX SRSF1 SRSF2 SRSF7 SRSF9 SRXN1 SSB SSR1 ST3GAL1 ST3GAL5 ST6GALNAC2 ST7 STAP2 STAR STEAP1 STIMATE STK25 STMN1 STOML2 STRBP STX4 STXBP1 SULT1A1 SULT1B1 SULT1C2 SULT2A1 SUMO1 SYNE2 SYTL1 SYTL2 TACC3 TAF7 TAF9 TAGLN TALDO1 TAP1 TAPBP TARBP1 TBC1D9B TBPL1 TBX2 TBX21 TCEAL4 TCEAL9 TCFL5 TCTA TCTN1 TERF2IP TES TESK1 TFAP2A TFDP1 TGFB1 TGFBR2 THBS1 THRB TIGAR TIMP1 TIPARP TIPIN TJP1 TK1 TLCD3A TLK2 TM4SF1 TM4SF4 TM9SF3 TMBIM6 TMED2 TMED7 TMEM126A TMEM128 TMEM14C TMEM167A TMEM65 TMEM97 TNFAIP2 TNFAIP3 TNFAIP8 TNFRSF10B TNFRSF1B TNFRSF21 TNFRSF9 TNFSF10 TNFSF12 TNFSF13 TNIP1 TOMM34 TOMM70 TOP2A TOPORS TOR1A TP53BP1 TP53I3 TPI1 TPM1 TPX2 TRAF1 TRAK2 TRAM1 TRAM2 TRAPPC3 TRIB1 TRIB3 TRIM2 TRIM22 TRPC6 TSC22D3 TSG101 TSKU TST TTC4 TTK TTR TUBA1B TUBA1C TUBB2A TUBB2B TUBB3 TUBB6 TUBG1 TUT7 TWF2 TXLNA TXNDC5 TXNDC9 TXNL4B TXNRD1 TYMS UBA52 UBB UBE2A UBE2C UBE2G1 UBE2K UBE2L6 UBE2V2 UBQLN2 UBR7 UFM1 UGDH UGT1A6 UGT1A8 UGT1A9 UGT2A3 UGT2B7 UNC50 UQCRFS1 UQCRQ USP14 USP18 USP22 USP7 UTP14A VAMP2 VAMP7 VAPB VAV3 VDAC1 VDAC2 VEGFA VGLL4 VIM VKORC1 VRK1 VTN VWF WARS1 WASF3 WASHC4 WASHC5 WDR3 WDR43 WFS1 WIPF2 WNT5A XAF1 XBP1 XRN2 YKT6 YTHDF1 YWHAB YWHAZ ZBTB21 ZBTB41 ZDHHC16 ZDHHC6 ZFAND1 ZFAND2A ZNF165 ZNF274 ZNF367 ZNF586 ZNG1E ZWILCH ZWINT
Column: 204_2018_2256_MOESM1_ESM.xlsx-TABLE_S4_Heat_Map-Unnamed_0
Caption: Supplementary material 1 (XLSX 2835 KB)

Paper: PMC6063331
